Paper: PMC11602718 (part 4 of 4)
Source: Rummagene, which extracts columns of genes from supplementary tables. Genes are given as human symbols even where the study used another organism, and not in the table's order.

Column: 41564_2024_1838_MOESM2_ESM.xlsx-5-Unnamed_6
Genes (359): MRPL15, PHKB, COX7C, CLASP1, INTS13, RPL26, MRPL24, CCL3L1, MYL12B, TMEM131, SHLD2, GOLGA4, FOXRED2, RPL35, ZNF181, RBBP8, CWC22, COX4I1, UFM1, ATAD5, ZNF708, POLR2K, RPL29, ANP32E, PPP2R5E, ZNF92, FAM32A, COX7B, HMGB1, ZNF721, RPL11, DPM1, PUM3, ZNF141, FRG1, UFC1, UQCRB, MT-ATP8, C11orf71, RPL39, ATP5PF, COX5B, PIN4, GIMAP7, ANKRD12, CALM2, RPL13, CWC15, SPOCD1, HERC3, GDAP2, DUT, RPSA, RPL18A, DPY19L1, STRN, ZNF675, CDC40, TRIP11, BRD10, CAMLG, LYRM2, SLC30A6, DPY30, PSMB7, TAF7, NDUFB1, DYM, DNAJA1, RPS16, MAPK1IP1L, EVI2A, RPL24, NR2C2, EIF4A2, MRPL3, ZNF527, NIFK, RPL6, OCIAD1, RPL26L1, DACH1, NDUFA1, CBX3, SPAG7, ZFP91, RPS14, SF3B6, BEX2, BABAM2, RPL37, COX7A2, RPL31, INO80D, ZNF268, RPUSD4, B2M, NFAT5, ATP6V1G1, MORC3, TMSB10, MRPL50, EID1, PNRC2, ZNF525, VBP1, ZNF615, MICU2, RPS4X, TOMM7, HSP90AA1, TMOD3, RPS15A, TRIM33, PPIA, LSM5, ZNF441, CCT2, ZNF480, NDUFB3, ABRACL, NARS1, TNKS, SLC2A14, ATP5ME, UQCRH, TAF9, ARSD, COMMD6, MCM9, ZNF443, RECQL, CSNK2A3, ANXA1, RPS8, RPL10A, MRPS21, RPL23A, TVP23B, PYURF, RPS3A, RPL22L1, LTA, SUB1, CDK13, RPL3, KLHL15, CHMP5, PCMT1, TMEM126A, MYL6, MDH1, SAMD9, POU5F2, RSL1D1, HAT1, ATP5MJ, RPS20, METTL18, VHL, ERH, FAM199X, BLOC1S2, SMIM30, SOD1, RPS24, GTF2H5, ZNF761, RPS18, LPP, EIF3D, BCAP29, RPL32, CCNI2, ALKBH7, SACS, SNX4, PSMC2, BCL2A1, GNL3, EIF4E3, MBD5, TMA7, RPS6, RBAK, SMAD2, PHB1, BDH2, ITPR2, UBXN8, COQ5, PDCL3, SSB, COMMD8, MRPL48, NPM1, ANKRD49, KIR3DL2, COPS4, GIGYF2, MRFAP1L1, LSM1, RPS12, SNRPD2, MFSD11, EEF1D, USP16, STEEP1, FAU, HSPA8, EEF1A1, RPF1, VDAC3, ARPC3, SEC11A, GTF2B, RPL34, TRAPPC4, TBC1D5, KPNA1, CETN3, TRPS1, SBDS, SYS1, DNAJC8, AOAH, ZBTB1, COX6C, RPS7, ZEB2, DEK, STX6, RIC1, NDUFA6, FAM114A2, METTL14, PSMA4, SLU7, PARK7, RPL36AL, ZNF208, ADH5, RPS9, RPL13A, TIMM17A, MINAR1, RPL9, ATP5MC3, DBI, RANBP6, MRPL51, SRP14, RAN, RPS25, RPL27, RPL27A, TCEAL8, CEBPZ, SVIP, RPL7, ZNF146, CD52, SCOC, ZNF765, LDLRAD3, SNRPE, ESCO1, PPIG, UBN2, ZNF407, RPS27, PFDN5, RPL23, LARP7, ZHX1, CD3D, ZNF594, FKBP3, IGBP1, TIMM8B, NDUFS5, GSKIP, SSR2, NKAP, FBL, L3MBTL4, NDUFS4, BRAF, RPL41, SELENOF, COXFA4, ZNF836, IFT20, LPAR6, RPL30, RPL21, ESF1, ANKRD26, EIF3E, LSM7, CDC73, ZNF845, MIS12, GPR21, ARID2, ZC3H15, RPL5, ARB2A, HMGB2, ARV1, RPS29, UBL5, VAMP8, ARIH1, CSNK2B, XPR1, RSL24D1, HDAC8, ARNT, ZNF624, USP1, RPL35A, NOSIP, MRPS33, KRCC1, ATP5PO, RPS27A, TRMT10C, C18orf21, WDR89, ZNF12, HELZ, NSA2, EEF1B2, CASP8AP2, TPT1, TMX1, VRK1, RIOK2, RPS23, SNRPG, ATP5PB, NFYB, DYNLT3, UQCRC2, DNTTIP2, S100A8, RPL4, SS18L2, SSR1, HNRNPD, TMCO1, CSTA, PRDX1, ZNF776, ING4, AIF1, ATP6V1E1, ZNF420
